Gene lists read by software from the paper's tables and supplementary files (Rummagene). Names were converted to human gene symbols, whatever the organism studied; row order is not kept.

Genes (69): ACE, AGA, AKT1, AKT2, BDNF, BFSP2, BLOC1S3, BRIP1, C8A, CBS, CCND1, CDKN2A, CEBPA, COL1A1, CTDP1, DCLRE1C, DTNBP1, EIF6, ENG, ERCC6, FANCA, FANCM, FGFR1, FGFR3, GC, GCGR, GDNF, GJB2, HRAS, IFNG, IL6, KCNJ1, LIG4, LIPC, LMNA, MAD1L1, MAP3K7, MC3R, MYOM2, NDUFV2, NF1, NLRP3, NOS2, NRAS, NRIP1, OLR1, OSTM1, P2RX2, PARK7, PAXIP1, PCM1, PDCD1, PIK3CA, PPP2R2D, PRKAR1A, RAG2, RASA1, RFXAP, RNF139, ROBO2, STK11, TBP, TLR1, TP53, TRPS1, TSC1, TSC2, UCP2, UPK3A
Column: srep03538-s2.xls-Table_S1-Unnamed_5
Caption: Supplementary InformationSupplementary Data

Genes (63): AKT1, APC, APTX, ATM, BMP4, BRAF, BUB1B, CASR, CDKN2A, CHRNB1, CNBP, COQ8A, COQ9, CTNND2, CYB5A, DEFB4A, DLD, DMD, DPM1, EDNRB, EFHC1, ERCC6, ERCC8, FANCA, FANCM, FLNB, FOXC1, GATA3, GCH1, GCSH, GJB2, GPHN, HGF, IFNG, IL10, IRF5, KRAS, LORICRIN, LRP5, MGP, MITF, MKKS, MYH9, MYO5A, MYO7A, NKX2-1, NOD2, PAK2, PCCB, PEX13, PIK3CA, PLA2G7, PLK4, POLG, PTEN, RNF139, SCIN, SOX10, TARS1, TNFRSF11A, TRPS1, UBR1, USH1G
Column: srep03538-s2.xls-Table_S2-Unnamed_5
Caption: Supplementary InformationSupplementary Data

Genes (57): ADIPOQ, AGT, AKT1, AKT2, BARD1, BRAF, CDKN2A, CETP, CHEK2, COL11A1, COMT, DTNBP1, EDN3, ENPP1, EP300, ERBB2, EYA1, FANCE, FANCL, FGFR1, GDF6, GOLGA5, GUSB, HNF4A, IL12RB1, IL7R, ITGAX, LEP, LMNA, LZTS1, MAD1L1, MSH6, MTR, MYH7, NOD2, NOS3, PAK2, PEX2, PEX3, PRKAR1A, PRNP, PROC, PTPN11, PTPRC, RECQL4, RNF139, SERPINE1, SFTPB, SIM1, SP110, TLR5, TNFRSF11A, TP53, TYRP1, VDR, VHL, WWOX
Column: srep03538-s2.xls-Table_S3-Unnamed_5
Caption: Supplementary InformationSupplementary Data

Genes (136): ABL1, AKT3, APPL1, AR, ARAF, ARNT, AXIN1, BAD, BAX, BCL2, BCL2L1, BID, BIRC5, BMP2, BRCA2, CASP3, CASP8, CASP9, CBLC, CCNA1, CCNE1, CDH1, CDK2, CDK4, CDKN1A, CDKN1B, CEBPA, CHUK, CKS1B, CREBBP, CRK, CSF1R, CTBP1, CTNNA1, CTNNB1, CUL2, CXCL8, CYCS, DAPK1, DCC, DVL1, E2F1, EGF, EGFR, EGLN2, ELOB, ELOC, EPAS1, ETS1, FAS, FASLG, FGF1, FH, FOS, FOXO1, FZD10, GLI1, GRB2, GSK3B, HDAC1, HHIP, IGF1, IGF1R, ITGA6, ITGB1, JAK1, JUN, JUP, KIT, KLK3, LAMC3, LEF1, MAP2K1, MAPK1, MAPK8, MAX, MDM2, MECOM, MET, MLH1, MSH2, MSH3, MTOR, MYC, NFKB1, NFKBIA, NKX3-1, PDGFA, PDGFB, PDGFRA, PIAS2, PLCG1, PLD1, PML, PPARD, PPARG, PRKCA, PTCH1, PTEN, PTGS2, PTK2, RAC1, RAD51, RALA, RALBP1, RALGDS, RARA, RARB, RASSF1, RASSF5, RB1, RBX1, RET, RHOA, RUNX1, RXRA, SHH, SKP2, SLC2A1, SMAD2, SMAD4, SOS1, SPI1, STAT1, STAT3, STAT5A, STK36, STK4, SUFU, TFG, TGFA, TGFB1, TGFBR1, TGFBR2, TRAF1, VEGFD
Column: srep03538-s2.xls-Table_S6-Unnamed_0
Caption: Supplementary InformationSupplementary Data

Genes (133): ACE, ADIPOQ, AGA, AGT, APTX, ATM, BARD1, BDNF, BFSP2, BRAF, BRIP1, BUB1B, C8A, CASR, CBS, CETP, CHEK2, CHRNB1, CNBP, COL11A1, COL1A1, COMT, COQ8A, COQ9, CTDP1, CTNND2, CYB5A, DCLRE1C, DLD, DMD, DPM1, EDN3, EDNRB, EFHC1, ENG, ENPP1, ERCC8, EYA1, FANCA, FANCE, FANCL, FANCM, FLNB, FOXC1, GATA3, GC, GCH1, GCSH, GDF6, GDNF, GJB2, GOLGA5, GPHN, GTF2H5, GUSB, HNF1B, HNF4A, IFNG, IL10, IL12RB1, IL7R, IRF5, ITGAX, KCNJ1, LEP, LIG4, LIPC, LMNA, LRP5, LZTS1, MAD1L1, MAP3K7, MC3R, MGP, MKKS, MTR, MYH7, MYH9, MYO5A, MYO7A, MYOM2, NDUFV2, NF1, NKX2-1, NLRP3, NOD2, NOS3, NRIP1, OSTM1, P2RX2, PAK2, PARK7, PAXIP1, PCCB, PCM1, PEX13, PEX2, PEX3, PLA2G7, PLK4, POLG, PPP2R2D, PRKAR1A, PRNP, PROC, PTPN11, PTPRC, RAG2, RASA1, RECQL4, RFXAP, RNF139, ROBO2, SCIN, SERPINE1, SFTPB, SIM1, SOX10, SP110, STK11, TARS1, TBP, TNFRSF11A, TRPS1, TSC1, TSC2, TYRP1, UBR1, UCP2, UPK3A, USH1G, VDR, WWOX
Column: srep03538-s2.xls-Table_S6-Unnamed_2
Caption: Supplementary InformationSupplementary Data

Paper: PMC3866686
